Gene lists read by software from the paper's tables and supplementary files (Rummagene). Names were converted to human gene symbols, whatever the organism studied; row order is not kept.

Genes (5): RPS16, RPS17, RPS18, RPS13, RPS15
Column: v1.xml-Table_7-Sample_1; v1.xml-Table_8-Sample_1

Paper: PMC13665745
